Paper: PMC6214900
Source: Rummagene, which extracts columns of genes from supplementary tables. Genes are given as human symbols even where the study used another organism, and not in the table's order.

Column: 41419_2018_1145_MOESM8_ESM.docx-4-qPCR
Caption: was an independent prognostic risk factor for OS in patients with GBC (Supplementary Table **S3**)  Supplementary tables
Genes (17): CCL17 CCL18 CCL19 CCL2 CCL22 CCL5 CCL7 CCN1 CCN2 GLI1 IL10 IL6 PTCH1 SMO TP53BP2 YAP1 ZEB1
